Source: Rummagene, which extracts columns of genes from supplementary tables. Genes are given as human symbols even where the study used another organism, and not in the table's order.

Genes (5): RPS16, RPS19, RPS18, RPS20, RPS17
Column: pnas.2410883122.sapp.pdf-4-S15

Paper: PMC11962443
